Paper: PMC3840702 (part 1 of 6)
Source: Rummagene, which extracts columns of genes from supplementary tables. Genes are given as human symbols even where the study used another organism, and not in the table's order.

Column: path0231-0063-sd14.xls-A_B-Unnamed_1
Caption: Detailed results of pairwise comparisons of differentially expressed gene between subtypes
Genes (1743): A2M, ABAT, ABCB10, ABCE1, ABHD2, ABHD3, ABI3BP, ABLIM2, ACACB, ACE2, ACER3, ACKR1, ACKR3, ACOX1, ACP1, ACSF2, ACSL4, ACSL5, ACSS1, ACVR1B, ACVR2A, ACVRL1, ADAM28, ADAMTS12, ADCY3, ADD3, ADGRG1, ADH6, ADK, ADM, ADNP, ADTRP, AEBP1, AGMAT, AGO2, AGR2, AGR3, AGT, AHCY, AHCYL2, AIF1L, AIFM1, AIFM3, AIMP1, AK3, AKAP1, AKAP11, ALDH1A1, ALDH4A1, ALDOB, ALOX5, AMD1, AMMECR1, AMOTL2, ANAPC16, ANAPC7, ANG, ANGEL2, ANKH, ANKRD10, ANKRD12, ANKRD16, ANKRD17, ANKRD22, ANKRD27, ANKRD9, ANLN, ANO1, ANO9, ANP32E, ANTXR1, ANTXR2, ANXA4, ANXA6, AOAH, AOPEP, AP1AR, AP1S2, APBB1IP, APCDD1, API5, APOBEC3B, APOL1, APOL2, APOL3, APOLD1, APOOL, APPBP2, APPL1, ARAP3, ARFGAP3, ARFGEF1, ARFGEF2, ARHGAP1, ARHGAP18, ARHGAP44, ARHGEF28, ARHGEF7, ARID3A, ARMCX3, ARMCX5, ARPP19, ARRB1, ARSL, ASAH1, ASAP1, ASB9, ASCL2, ASNS, ASPH, ASPHD2, ASPM, ASPN, ASRGL1, ASS1, ASXL1, ATAD2, ATF1, ATF3, ATM, ATP11A, ATP11C, ATP13A3, ATP1A1, ATP2A3, ATP2B1, ATP5F1C, ATP6V1A, ATP6V1C1, ATP7B, ATP8B1, ATP8B2, ATP9A, ATR, ATRX, AURKA, AUTS2, AVL9, AXIN2, AZGP1, AZIN1, B3GNT7, BACE2, BAIAP2L1, BCAS1, BCAT1, BCL11A, BCL11B, BCL2, BCL2L1, BCL2L15, BCLAF1, BEX2, BHLHE41, BID, BIK, BIRC3, BIVM, BLNK, BMP2, BMP7, BMPR2, BORA, BRCC3, BTG3, BTN3A2, BTN3A3, BTNL3, BTNL8, BTNL9, BUB1, BUB1B, C12orf57, C1QA, C1QB, C1orf115, C1orf21, C2orf72, C3orf70, C6orf62, C7, C9orf152, CA12, CA9, CAB39, CAB39L, CACHD1, CACNA1D, CACYBP, CALD1, CALU, CAMK2D, CAMK2N1, CAPN5, CAPN7, CAPN8, CAPRIN1, CAPZA2, CARD16, CARM1, CARNMT1, CASK, CBFA2T2, CBLC, CBR3, CBX2, CBX3, CBX5, CCDC3, CCDC47, CCDC6, CCDC69, CCDC85B, CCDC92, CCL19, CCL28, CCL8, CCNB1IP1, CCND1, CCNE2, CCNG2, CCNJ, CCNL1, CCNO, CCPG1, CCR7, CCT2, CD200, CD209, CD27, CD47, CD53, CD55, CD74, CDC14B, CDC16, CDC25A, CDC25B, CDC42EP5, CDC50B, CDC6, CDCA5, CDCA7, CDH1, CDH11, CDH17, CDH3, CDHR1, CDK12, CDK6, CDKN1A, CDKN1C, CDKN2B, CDKN3, CDS1, CDS2, CDT1, CDX2, CEACAM6, CEACAM7, CEBPB, CEL, CEMIP, CENPA, CENPH, CENPN, CENPW, CEP15, CEP152, CEP192, CEP20, CEP41, CEP43, CEP55, CEP57, CEP68, CEP78, CERS6, CES2, CES3, CFAP263, CFAP68, CFD, CFTR, CGNL1, CGREF1, CHCHD7, CHD7, CHDH, CHGA, CHI3L1, CHLSN, CHMP4B, CHMP4C, CHN2, CHORDC1, CHP2, CHPT1, CHRM3, CIBAR1, CKAP2, CKAP4, CKAP5, CKB, CKS2, CLCA1, CLCC1, CLCN2, CLCN5, CLDN1, CLDN15, CLDN2, CLDN3, CLIC2, CLMN, CLYBL, CMBL, CMC1, CMTM3, CMTM7, CMTR2, CNKSR3, CNOT1, COA1, COBL, COBLL1, COG3, COG6, COL10A1, COL11A1, COL12A1, COL15A1, COL1A1, COL1A2, COL27A1, COL3A1, COL4A1, COL4A2, COL5A2, COL8A1, COL8A2, COL9A3, COMMD10, COP1, COTL1, COXFA4L3, CPAP, CPD, CPNE3, CPNE8, CPXM2, CREB3L1, CREBRF, CREBZF, CRIP1, CRLS1, CRNKL1, CRTAP, CRYL1, CSE1L, CSGALNACT1, CSNK2A1, CSPP1, CST1, CSTF1, CSTF3, CTHRC1, CTSB, CTSE, CTSH, CTSV, CTTNBP2, CUL4A, CUL4B, CUX1, CXADR, CXCL12, CXCL3, CXCL5, CXCR4, CXXC5, CYB5B, CYFIP2, CYP2B6, CYP2S1, CYP39A1, CYP3A5, CYP4F2, CYP4F3, CYSTM1, CYTIP, DAB2, DACH1, DAPP1, DARS1, DCAF13, DCAF16, DCHS1, DCPH1, DCTD, DDC, DDHD2, DDX21, DDX27, DDX28, DDX3Y, DEFA5, DEFA6, DENND1A, DEPDC1, DEPDC1B, DGAT2, DGKQ, DHCR7, DHRS11, DHRS9, DIAPH2, DIAPH3, DIDO1, DIMT1, DIS3, DKC1, DLAT, DLG3, DLL1, DMAC1, DMBT1, DMD, DMXL2, DNAJA2, DNAJB1, DNAJB6, DNAJB9, DNAJC15, DNTTIP1, DOCK11, DOK3, DPEP1, DPH3, DPM1, DPY19L1, DPY19L3, DQX1, DSC2, DSCC1, DSP, DTL, DUOX2, DUS4L, DUSP1, DUSP4, DUSP5, DUSP6, DVL3, DYNC2LI1, E2F5, EAF1, EBAG9, EBP, EBPL, ECI2, ECM2, ECT2, EDEM3, EDNRA, EDNRB, EEA1, EEF1A1, EEF1E1, EFCAB14, EFEMP2, EFNA1, EFNA3, EFNA4, EGLN3, EIF1AX, EIF2S2, EIF3J, EIF5, EIF6, ELAPOR1, ELAVL1, ELF1, ELN, ELOVL5, EMB, EML4, EMP1, ENAH, ENDOD1, ENGASE, ENO1, ENOSF1, ENPP3, ENTPD6, EPB41L1, EPB41L3, EPB41L4B, EPB41L5, EPDR1, EPHB2, EPRS1, EPSTI1, EREG, ERGIC1, ERI2, ERMP1, ERP27, ESPN, ESRP1, ETHE1, ETS2, ETV4, EVPL, EXOSC3, EZH2, F2RL2, FABP4, FABP6, FADS1, FAH, FAM107B, FAM117B, FAM171A1, FAM199X, FAM20B, FAM3B, FAM3D, FANCA, FANCF, FANCI, FARP1, FASN, FBN1, FBXL3, FBXO32, FBXO45, FCGRT, FEN1, FERMT1, FGD4, FGD6, FGF18, FGFBP1, FGFR1OP2, FGFRL1, FGGY, FGL2, FHDC1, FIBIN, FIGNL1, FKBP10, FKBP11, FLNB, FMOD, FMR1, FN1, FNDC1, FNDC3A, FNDC3B, FNIP1, FOCAD, FOS, FOSB, FOSL2, FOXA1, FOXA2, FOXP1, FOXQ1, FRAS1, FREM1, FRZB, FSCN1, FSTL1, FUBP1, FUCA1, FUOM, FUT8, FXYD3, FXYD6, FYB1, FYN, FZD6, FZD7, GABRE, GAL, GALC, GALNT5, GALNT7, GAS1, GATAD1, GBP1, GBP3, GCNT3, GDA, GDE1, GGH, GGT7, GHITM, GIMAP4, GINS1, GJB1, GK, GLB1L2, GLCE, GLOD4, GLS, GMCL1, GMDS, GNAQ, GNE, GNG4, GNPTAB, GOLM1, GOLT1A, GPA33, GPALPP1, GPATCH4, GPC4, GPI, GPM6B, GPR160, GPR39, GPSM2, GPT2, GPX8, GRIN2D, GRM8, GRP, GRTP1, GSDMB, GSDME, GSE1, GSKIP, GSN, GSR, GSTP1, GTF2IRD1, GTF3A, GUCY1A1, GXYLT2, GYG2, H1-0, H2AJ, H2AX, HACD3, HAPSTR1, HBB, HBEGF, HBS1L, HDGFL3, HENMT1, HEPH, HES6, HGD, HIBADH, HIC2, HIF1A, HIGD1A, HILPDA, HINT3, HIPK2, HJURP, HK2, HLA-C, HLA-DMB, HLA-F, HLTF, HMGB1, HNF4A, HNMT, HNRNPDL, HNRNPH2, HOMER1, HOOK1, HOOK3, HOPX, HOXA10, HOXA11, HOXA9, HOXB13, HOXD10, HPGD, HPRT1, HS6ST2, HSDL2, HSPA13, HSPA2, HSPA4, HSPA9, HSPD1, HSPE1, HSPH1, HTRA1, IAH1, ICE2, IDH2, IDS, IFI16, IFI6, IFITM1, IFITM2, IFRD1, IFT74, IFT80, IGF1, IGF1R, IGF2BP2, IGFBP3, IGFBP5, IGFBP7, IHH, IKZF1, IL10RA, IL17RB, IL17RD, IL1B, IL1R1, IL1R2, IL20RA, IL22RA1, IL2RG, IL6R, IL7R, ILF3, IMPA1, IMPA2, INHBA, INO80D, INPP5F, INSIG1, INTS6, IP6K2, IPO11, IPO5, IPO7, IQGAP2, IRAK1, IRAK2, IRF1, IRF2BP2, IRF6, IRS2, ISLR, ITCH, ITGB1, ITGB1BP1, ITGB5, ITGBL1, ITM2C, ITPR3, ITPRIP, ITPRIPL2, IVNS1ABP, IYD, JADE3, JAG1, JAM2, JCHAIN, JUNB, JUP, KANK1, KATNAL1, KATNBL1, KBTBD2, KCNH2, KCNK1, KCNK5, KCNMA1, KCNMB4, KCNQ1, KCNQ4, KCTD12, KCTD14, KCTD15, KCTD6, KDELR3, KDM1B, KDM5D, KDM7A, KDSR, KIF13A, KIF13B, KIF16B, KIF2A, KIF4A, KIF5B, KIF9, KIN, KIRREL1, KIT, KLF10, KLF7, KLHL23, KLHL24, KLHL3, KLHL6, KLK1, KLK10, KMT2C, KMT2E, KPNA2, KPNA3, KPNA4, KRT20, KRT23, L3MBTL1, LACC1, LACTB2, LAMA3, LAMA5, LAMP2, LAPTM4B, LARP1, LARP4B, LARP6, LARS2, LBR, LCN2, LCP1, LCP2, LDHB, LDLRAD3, LEF1, LEFTY1, LGALS3, LGALS4, LGMN, LGR4, LGR5, LILRB1, LIMA1, LIN7C, LIPA, LIPH, LMBR1, LMCD1, LMNB2, LMO4, LMO7, LONP2, LONRF1, LOX, LOXL2, LPAR1, LPCAT2, LPIN1, LRATD2, LRCH1, LRIF1, LRIG1, LRP11, LRP4, LRP8, LRRC15, LRRC19, LSP1, LTBP3, LY6E, LY75, LYAR, LYPLA1, LYPLAL1, LYST, LYZ, LZTFL1, MAB21L2, MACC1, MAD2L1, MALL, MANSC1, MAOA, MAP1B, MAP3K20, MAP3K5, MAP4K3, MAP4K4, MAP7, MAP9, MAPK13, MAPKAP1, MAPRE1, MARCKSL1, MATR3, MAVS, MBNL2, MCCC2, MCF2L, MCFD2, MCL1, MCM2, MCM3, MCM4, MCM6, MCM8, MCMBP, MCTP2, MCUR1, MDFIC, MED1, MED14, MEIS1, MEST, MET, MEX3D, MFSD2A, MGLL, MGP, MGST1, MICB, MICU2, MID1, MIMS2, MKKS, MLLT3, MLPH, MMP11, MMP28, MOB3B, MORF4L2, MOXD1, MPC2, MPEG1, MRE11, MROH1, MRPL13, MRPS23, MRPS26, MRPS28, MRPS30, MRPS31, MRPS9, MRS2, MSLN, MSRB3, MT1E, MT1F, MT1G, MT1M, MT1X, MTARC2, MTDH, MTFR1, MTG2, MTMR11, MTMR2, MTR, MTRF1, MTURN, MTUS1, MUC1, MUC17, MUC2, MUC4, MUC5B, MX1, MXD1, MXRA5, MYADM, MYC, MYEF2, MYL6B, MYL9, MYLK, MYO1A, MYO5A, MYOCD, MYOF, MYRF, MYRIP, MZT1, N4BP2L2, NAA15, NAA25, NAA50, NABP1, NACC2, NANS, NAP1L1, NCAPD2, NCAPD3, NCAPG, NCAPG2, NCBP2, NCKAP1L, NCOA2, NCOA5, NDFIP2, NDRG1, NDRG3, NDUFAF4, NEBL, NEDD4L, NEDD9, NEK2, NEK3, NEK4, NELFCD, NEO1, NEU1, NEURL1B, NFAT5, NFE2L2, NFE2L3, NFIB, NFIC, NFKBIZ, NFYB, NHLRC3, NIFK, NINL, NIP7, NKAP, NKD2, NKX2-3, NLN, NLRC3, NLRC5, NNT, NOL4L, NOLC1, NONO, NOS2, NOSTRIN, NOX1, NPHP3, NPM3, NPR3, NPTX2, NR1D2, NR1I2, NR2F2, NR3C2, NR4A1, NRARP, NRAS, NRBP2, NSD2, NSMCE4A, NT5E, NTAQ1, NTM, NUAK1, NUBPL, NUCB2, NUDT15, NUDT21, NUDT3, NUDT4, NUDT7, NUFIP1, NUP160, NUP210, NUP62CL, NUP98, NUSAP1, NXPE1, NXPE4, NXT1, OAS2, OGT, OLFM4, OPA1, OSBPL3, OSBPL8, OSER1, OSGEPL1, OSTM1, OTUD6B, OTULINL, OXR1, PABPC1L, PADI2, PAICS, PAIP1, PAK2, PALD1, PAM, PAN3, PAPSS2, PARD6B, PARM1, PARPBP, PARVB, PATL1, PAXIP1, PBLD, PCBD1, PCCA, PCID2, PCMTD2, PCNA, PCP4, PCYOX1, PDCD2, PDCD4, PDE4D, PDE7A, PDGFRB, PDK3, PDK4, PDLIM4, PDP1, PDS5B, PDSS1, PELI1, PELO, PER1, PERP, PEX1, PEX3, PFN2, PGAP4, PGK1, PGM2, PGRMC1, PHACTR2, PHB1, PHF20, PHF20L1, PHGDH, PHKB, PHOSPHO2, PHYH, PI3, PIBF1, PICALM, PIGR, PIGW, PIK3C2A, PIK3CA, PITX2, PKIA, PKIB, PLA1A, PLA2G10, PLA2G2A, PLAAT4, PLAC8, PLAGL1, PLAGL2, PLAU, PLAUR, PLCB1, PLCB4, PLCG2, PLEC, PLEKHA2, PLEKHA5, PLEKHB1, PLEKHF2, PLEKHH1, PLEKHS1, PLK2, PLK4, PLLP, PLOD2, PLOD3, PLPP1, PLRG1, PLS3, PLTP, PLXNB1, PM20D2, PMEPA1, PNKD, PNMA2, PNPLA4, POFUT1, POLR1D, POLR1F, POMP, POSTN, POU2AF1, PPAT, PPID, PPIL1, PPL, PPM1H, PPP1R12B, PPP1R14C, PPP1R16A, PPP1R2, PPP1R3D, PPP1R9A, PPP2R2C, PRAG1, PRAP1, PRDM1, PRDX5, PRELID3B, PREPL, PRKACB, PRLR, PRMT3, PRMT6, PRNP, PROCR, PROM2, PROS1, PROSER1, PROX1, PRP4K, PRPF4, PRPS2, PRR15, PRRG1, PRSS23, PSAT1, PSMD12, PSME3, PSMF1, PSMG1, PTAFR, PTBP3, PTCD3, PTGER4, PTGES, PTGS2, PTMS, PTP4A3, PTPN11, PTPN12, PTPRA, PTPRC, PTPRD, PTPRE, PTPRO, PUDP, PURB, PUS1, PUS7, PXYLP1, PYGB, QPCT, QPRT, RAB11A, RAB11FIP1, RAB11FIP2, RAB11FIP3, RAB11FIP4, RAB22A, RAB25, RAB27A, RAB27B, RAB31, RAB40B, RAB5IF, RAD18, RAD21, RAI14, RALA, RALGAPA2, RALGAPB, RALY, RAMP1, RAN, RANBP9, RAP1GAP, RAP2A, RAP2C, RAPGEF5, RARRES1, RASSF6, RASSF8, RB1, RBBP6, RBCK1, RBM22, RBM26, RBM39, RBM41, RBMS1, RBMX, RBP1, RBPMS, RCAN2, RCBTB1, RCOR1, RDX, RECQL, REG1A, REG1B, REG4, REPIN1, REPS2, RETNLB, RFC4, RFLNB, RFX7, RGCC, RGL3, RGMB, RGS1, RHBDL2, RHEB, RHOA, RHOBTB3, RHOF, RHOU, RIDA, RILPL2, RIMOC1, RIN2, RIOK3, RMND5A, RNASE1, RNASE4, RNF114, RNF128, RNF145, RNF146, RNF186, RNF43, RNF6, ROBO1, ROMO1, RPA3, RPAP3, RPE, RPL31, RPL37, RPRD1A, RPS21, RPS27L, RPS4Y1, RPS6KA3, RRM1, RRM2, RRM2B, RSPRY1, RTL8A, RUBCNL, S100P, SACK1H, SAMD12, SAMD5, SAMD9, SAMD9L, SAP18, SAPCD2, SASH3, SATB2, SBF2, SBSPON, SCARB1, SCD, SCG5, SCIN, SCML1, SCNN1A, SCNN1B, SCPEP1, SCRN1, SCRN3, SDC1, SDC2, SDCBP2, SDR16C5, SEC23B, SEC62, SECISBP2, SECTM1, SELENBP1, SEMA3A, SEMA3C, SEMA5A, SEMA6A, SEMA6D, SEPTIN9, SERINC1, SERINC3, SERP2, SERPINB1, SERPINB5, SERPINB9, SERPINE2, SESN1, SETD6, SFN, SFRP1, SFRP4, SFXN4, SGCB, SGK1, SGMS1, SGMS2, SGO2, SGPP1, SH3BGRL3, SH3BP4, SHH, SIGLEC1, SIGMAR1, SIK1, SIM2, SINHCAF, SKA2, SKA3, SLAMF7, SLBP, SLC11A2, SLC16A1, SLC16A14, SLC17A4, SLC17A9, SLC19A2, SLC1A4, SLC20A1, SLC22A15, SLC22A3, SLC25A13, SLC25A36, SLC25A37, SLC25A43, SLC25A46, SLC2A1, SLC30A1, SLC30A5, SLC35B3, SLC35D3, SLC38A1, SLC39A10, SLC39A6, SLC5A6, SLC66A3, SLC6A14, SLC6A6, SLC6A8, SLC7A1, SLC7A6, SLC7A8, SLC9D1, SLCO1B3, SLCO3A1, SLCO4A1, SMC1A, SMC2, SMC3, SMC4, SMCHD1, SMCO4, SMG1, SMOC2, SMYD2, SMYD3, SNAI2, SNRPB, SNRPF, SNTB1, SNTB2, SNX10, SNX5, SOCS3, SOCS5, SORBS1, SORL1, SOX4, SOX9, SP110, SP140L, SPAG1, SPAG16, SPAG5, SPARC, SPATA13, SPATA2, SPIN1, SPIN4, SPINK4, SPIRE2, SPOCK1, SPON1, SPOP, SPP1, SPRED1, SQLE, SQOR, SQSTM1, SRD5A1, SRD5A3, SRGN, SRPK1, SRPX2, SRSF1, SRSF3, SSBP2, SSR1, SSX2IP, ST13, ST6GAL1, ST6GALNAC1, STAG2, STC1, STC2, STEAP3, STIL, STING1, STK24, STK35, STK4, STMN3, STRBP, STS, STT3B, STX16, STX2, STYK1, SUB1, SUCLA2, SULF1, SULF2, SULT1A1, SULT1B1, SULT1C2, SUPT20H, SUPT7L, SYBU, SYK, SYNCRIP, SYNJ2, SYT13, SYTL2, TACC1, TACSTD2, TAF1D, TAOK1, TASOR, TBC1D4, TBL1X, TBX3, TC2N, TCEA3, TCEAL4, TCFL5, TCIM, TCP1, TENT2, TENT5C, TESC, TFAM, TFAP2A, TFB2M, TFDP1, TFF3, TFRC, TGFBI, TGFBR2, TGFBR3, TGM2, TGOLN2, TGS1, THBS2, THBS4, THEM6, TIA1, TIGD1, TIMP1, TIMP3, TINAG, TJP3, TK1, TLCD3A, TLE1, TM4SF1, TM6SF1, TM9SF2, TMC4, TMC8, TMCC1, TMEM106B, TMEM123, TMEM14B, TMEM168, TMEM176A, TMEM230, TMEM267, TMEM37, TMEM41B, TMEM47, TMEM54, TMEM63A, TMEM68, TMEM69, TMEM97, TMPRSS2, TMT1A, TMTC2, TMTC4, TMX4, TNC, TNFAIP8, TNFRSF11A, TNFSF10, TNIK, TNNC2, TNS1, TOM1L1, TOMM34, TOMM70, TOP1, TOP2A, TOX3, TP53I3, TP53INP2, TP53RK, TPBG, TPD52, TPD52L1, TPP1, TPP2, TPSAB1, TPX2, TRAF5, TRAM1, TRAPPC2, TRIB2, TRIB3, TRIM2, TRIM22, TRIM24, TRIM31, TRIM36, TRIM4, TRIP13, TRMT6, TSC22D1, TSC22D3, TSHZ2, TSN, TSPAN1, TSPAN13, TSPAN2, TSPAN5, TSPAN6, TSPAN8, TSPYL4, TTC14, TTC3, TTF2, TUBB2A, TUBE1, TUBG1, TUFT1, TWF1, TXLNG, TYMS, UBA6, UBE2C, UBE2Z, UBR5, UBXN4, UCHL3, UCHL5, UEVLD, UFM1, UGGT2, UPF3A, UPF3B, UQCC1, URI1, USP1, USP32, USP6NL, USPL1, UTP25, UTP4, UTRN, VAMP3, VANGL2, VAV3, VCAN, VEGFA, VIL1, VILL, VIP, VPS13B, VSIG2, VWA5A, VWA8, WBP4, WDR36, WDR4, WDR43, WDR72, WDR77, WDR90, WEE1, WFS1, WWC3, WWP1, WWTR1, XAF1, XIAP, XK, XPNPEP2, YAE1, YAP1, YBX1, YKT6, YME1L1, YTHDF1, YWHAB, ZBED4, ZBTB10, ZBTB38, ZBTB44, ZC3H12A, ZC3H12C, ZC3H13, ZC3HAV1L, ZCCHC10, ZCCHC24, ZDHHC2, ZDHHC23, ZDHHC9, ZEB1, ZEB2, ZFAND1, ZFP36, ZFR, ZKSCAN1, ZMAT3, ZMYM2, ZMYND8, ZNF195, ZNF239, ZNF260, ZNF275, ZNF318, ZNF423, ZNF503, ZNF518B, ZNF559, ZNF618, ZNF639, ZNF697, ZNF703, ZNF862, ZNRF3, ZWINT, ZYG11B, ZZEF1

Column: path0231-0063-sd14.xls-A_C-Unnamed_1
Caption: Detailed results of pairwise comparisons of differentially expressed gene between subtypes
Genes (2078): A1CF, AADAT, AASDH, ABAT, ABCA1, ABCB10, ABCC6, ABCE1, ABHD10, ABHD2, ABHD3, ABI3BP, ABLIM2, ACACB, ACAD8, ACAT1, ACBD3, ACE2, ACER3, ACOX1, ACP1, ACSF2, ACSL3, ACSL4, ACSL5, ACSM3, ACSS1, ACSS2, ACTA2, ACTR6, ACVR1B, ACVRL1, ADA2, ADAM10, ADAM12, ADAM19, ADAM9, ADAMTS12, ADAMTS2, ADARB1, ADCY3, ADCY7, ADGRA3, ADGRF5, ADGRG1, ADGRL4, ADH6, ADK, ADM, ADORA2B, ADTRP, AEBP1, AFG2B, AGL, AGO2, AGPAT5, AGR2, AGT, AHCYL2, AHNAK2, AIF1, AIF1L, AIFM3, AIMP1, AK2, AK3, AKAP1, AKAP11, AKAP12, AKIRIN1, AKR1C2, AKR1C3, ALAS1, ALCAM, ALDH1A3, ALDOB, ALKBH5, ALOX5, ALOX5AP, AMD1, AMIGO2, AMOTL1, AMOTL2, ANAPC7, ANGEL2, ANGPTL2, ANKLE2, ANKRD10, ANKRD12, ANKRD16, ANKRD17, ANKRD22, ANKRD37, ANKRD9, ANLN, ANO1, ANO9, ANP32E, ANTXR1, ANTXR2, ANXA1, ANXA4, ANXA5, ANXA6, AOAH, AOC3, AOPEP, AP1AR, AP1G2, AP1S2, APBB1IP, APBB2, APCDD1, API5, APOBEC3B, APOC1, APOE, APOL1, APOL2, APOL3, APOL6, APOLD1, APP, APPL1, AQP9, ARAP2, ARAP3, ARF4, ARF6, ARFGAP3, ARFGEF2, ARHGAP1, ARHGAP18, ARHGAP26, ARHGAP29, ARHGAP32, ARHGAP44, ARHGAP5, ARID1A, ARID3A, ARL1, ARL4C, ARLN, ARPP19, ARRDC3, ARSD, ARSL, ASAH1, ASAP1, ASCL2, ASMTL, ASNS, ASPH, ASPHD2, ASPM, ASPN, ASS1, ATAD2, ATF1, ATL3, ATM, ATP10B, ATP10D, ATP11A, ATP11C, ATP13A3, ATP1B1, ATP2A3, ATP2B1, ATP2B4, ATP2C1, ATP5F1C, ATP6V0E1, ATP6V1A, ATP6V1C1, ATP7B, ATP8B1, ATP8B2, ATP9A, ATRX, AUTS2, AVL9, AXIN2, AZIN1, B3GNT7, BAG2, BAMBI, BARD1, BASP1, BAZ1A, BBX, BCAS1, BCAT1, BCL11A, BCL2, BCL2A1, BCL2L11, BCL2L15, BCL6, BCLAF1, BDH1, BEX2, BHLHE40, BICD1, BID, BIRC3, BKGD, BMP2, BNC2, BNIP3L, BOC, BTN3A2, BTN3A3, BTNL3, BTNL8, BTNL9, BUB1, BUB1B, C12orf57, C1GALT1, C1QA, C1QB, C1R, C1S, C1orf115, C1orf162, C2orf72, C3, C3AR1, C3orf70, C6orf62, C9orf152, C9orf72, CA12, CA9, CAB39L, CACHD1, CACNA1D, CACYBP, CADM1, CALD1, CALHM6, CALM1, CALML4, CALU, CAMK1D, CAP2, CAPN5, CAPN8, CAPRIN1, CAPZA2, CARD16, CASP4, CAV1, CAVIN3, CBFA2T2, CBLC, CBR3, CBX2, CBX3, CBX5, CBX6, CCDC183, CCDC3, CCDC6, CCDC69, CCDC80, CCDC88A, CCDC92, CCL11, CCL18, CCL19, CCL2, CCL28, CCL8, CCN1, CCN2, CCNA2, CCNB1, CCNB2, CCND1, CCND2, CCNE2, CCNJ, CCNL1, CCNO, CCR1, CCT2, CD200, CD209, CD248, CD27, CD40, CD44, CD47, CD53, CD55, CD58, CD74, CD9, CD93, CDA, CDC25A, CDC25B, CDC37L1, CDC42, CDC42EP3, CDC42EP5, CDC50A, CDC50B, CDC6, CDCA5, CDH1, CDH11, CDH17, CDH3, CDHR1, CDHR2, CDK10, CDK7, CDKN1A, CDKN1C, CDKN2AIP, CDKN3, CDS1, CDS2, CDT1, CDV3, CDX2, CEACAM1, CEACAM5, CEACAM6, CEACAM7, CEBPB, CEBPD, CEL, CELF2, CEMIP, CENPA, CENPE, CENPH, CENPK, CENPN, CENPU, CENPV, CENPW, CEP152, CEP192, CEP20, CEP43, CEP55, CEP57, CEP68, CEP78, CES2, CES3, CFAP263, CFI, CFL2, CFLAR, CFTR, CH25H, CHGA, CHI3L1, CHKA, CHMP4B, CHN2, CHORDC1, CHP2, CHRM3, CHRNA3, CHST11, CHST15, CHSY1, CILP, CITED2, CKAP2, CKAP4, CKAP5, CKB, CKS2, CLCA1, CLCN2, CLCN5, CLDN1, CLDN11, CLDN15, CLDN3, CLDND1, CLIC2, CLIC4, CLIC5, CLMN, CLU, CLYBL, CMAS, CMC1, CMPK2, CMTM3, CMTM7, CMTR2, CNKSR3, CNN3, CNOT8, CNRIP1, COA1, COL10A1, COL11A1, COL12A1, COL14A1, COL15A1, COL17A1, COL1A1, COL1A2, COL27A1, COL3A1, COL4A1, COL4A2, COL5A1, COL5A2, COL6A2, COL6A3, COL8A1, COL8A2, COLEC12, COMMD10, COQ2, COTL1, COXFA4L3, CPE, CPEB4, CPNE3, CPSF6, CPXM2, CREBRF, CRIP1, CRLS1, CRTAP, CRYAB, CRYL1, CSGALNACT1, CSGALNACT2, CST3, CSTA, CSTF1, CSTF3, CTBP1, CTHRC1, CTNNB1, CTSB, CTSC, CTSE, CTSH, CTSK, CTSL, CTSO, CTTNBP2, CUL4A, CUL4B, CXADR, CXCL1, CXCL10, CXCL11, CXCL12, CXCL14, CXCL3, CXCL5, CXCL8, CXCL9, CXCR4, CYBB, CYBRD1, CYP1B1, CYP2B6, CYP2S1, CYP39A1, CYP3A5, CYP4F2, CYSTM1, CYTH2, CYTIP, DACH1, DAPP1, DARS1, DAZAP2, DBN1, DCAF13, DCBLD2, DCN, DCPH1, DCTD, DCUN1D1, DDA1, DDC, DDHD2, DDIT4, DDR2, DDX21, DDX27, DDX3Y, DEDD, DEFA5, DEFA6, DENND1A, DEPDC1, DEPDC1B, DEPP1, DES, DGAT1, DGKQ, DHCR7, DHFR, DHRS11, DHRS9, DHX30, DIAPH2, DIAPH3, DIDO1, DIMT1, DIPK1A, DIS3, DKC1, DKK3, DLAT, DLC1, DLL1, DMAC1, DMBT1, DMD, DMXL2, DNAAF9, DNAJB1, DNAJB9, DNAJC9, DOCK11, DOCK4, DOK3, DPEP1, DPH3, DPP4, DPT, DPY19L1, DPYSL2, DPYSL3, DQX1, DR1, DSCC1, DSE, DSG2, DST, DTL, DTWD1, DUOX2, DUSP1, DUSP10, DUSP16, DUSP4, DUSP5, DUSP6, DVL3, EAF1, EBAG9, EBPL, ECM2, ECT2, EDIL3, EDN1, EDNRA, EDNRB, EEA1, EEF1A1, EEF1AKMT2, EEF1E1, EFEMP1, EFEMP2, EGLN3, EGR2, EHF, EIF1AX, EIF3A, EIF3J, EIF4E, EIF5, EIF5A, EIF6, ELAPOR1, ELAVL1, ELK3, ELOVL5, ELOVL6, ELOVL7, EMILIN2, EMP1, ENC1, ENGASE, ENO1, ENO2, ENPP3, ENTPD1, ENTPD6, EPB41L3, EPB41L4B, EPDR1, EPHB2, EPHB3, EPHX1, EPM2AIP1, EPRS1, EPSTI1, ERAP2, ERBB3, EREG, ERG28, ERI2, ERO1A, ERP27, ERRFI1, ESPN, ETFA, ETHE1, ETNK1, ETS1, ETS2, EVPL, EXOC6, EXOSC3, EXPH5, EZH2, EZR, F2RL2, FABP4, FABP6, FADS1, FAM107A, FAM107B, FAM110C, FAM13A, FAM169A, FAM171A1, FAM221A, FAM3B, FAM3D, FAM43A, FANCA, FANCI, FAP, FAR1, FAR2, FARP1, FASN, FAT1, FBN1, FBXL16, FBXO45, FBXO6, FCER1G, FCGR2A, FCGR2B, FCGRT, FDFT1, FDXR, FEM1B, FEN1, FERMT1, FERMT2, FGD4, FGD6, FGFR1OP2, FGFR3, FGGY, FGL2, FHDC1, FHL1, FIBIN, FILIP1L, FKBP10, FKBP11, FKBP1A, FKBP5, FLNA, FLNC, FMR1, FN1, FNDC1, FNDC3A, FNDC3B, FNIP2, FOSB, FOSL2, FOXA1, FOXA2, FOXF1, FOXF2, FOXM1, FOXN3, FOXO1, FOXQ1, FRAS1, FRMD4A, FRYL, FRZB, FSCN1, FSTL1, FUBP1, FUT8, FXYD3, FXYD6, FYB1, FYN, FZD1, FZD6, G2E3, G3BP1, G3BP2, GAB1, GABRE, GADD45A, GADD45B, GAL, GALNT1, GALNT6, GALNT7, GAS1, GAS7, GASK1B, GBP1, GBP2, GBP3, GCNT1, GEM, GEMIN4, GFM1, GFPT1, GFPT2, GGCX, GGH, GGT7, GIMAP4, GINS1, GIPC2, GJA1, GJB1, GJB2, GK, GLCE, GLI3, GLIPR1, GLOD4, GLRX, GLS, GLT8D2, GLUL, GMCL1, GMFB, GMNN, GNB5, GNG11, GNG4, GNPTAB, GOLGA8A, GOLIM4, GORAB, GPA33, GPATCH4, GPD2, GPI, GPNMB, GPR15LG, GPR160, GPR39, GPSM2, GPT2, GPX7, GPX8, GREM1, GRM8, GRSF1, GRTP1, GSAP, GSDME, GSE1, GSR, GSTP1, GTF2E2, GUCY1A1, GUCY2C, GXYLT2, GYG2, H2AJ, H2AX, HACD3, HADH, HAPSTR1, HAS2, HAVCR2, HBEGF, HBS1L, HCK, HEATR5A, HENMT1, HEPH, HES4, HEXIM1, HIC2, HIF1A, HIGD1A, HILPDA, HINT3, HIPK2, HJURP, HLA-DMB, HLA-DPA1, HLA-DPB1, HLA-DRA, HLA-F, HMGCS1, HMGCS2, HNF4A, HNMT, HNRNPD, HNRNPDL, HNRNPH2, HOMER1, HOOK3, HOPX, HOXA11, HOXA7, HOXB13, HOXB3, HOXB5, HOXB6, HOXB9, HOXC6, HOXD10, HOXD8, HPRT1, HS6ST2, HSD11B1, HSP90AA1, HSP90B1, HSPA13, HSPA1A, HSPA2, HSPA4, HSPA6, HSPA9, HSPD1, HSPE1, HTRA1, HYOU1, ICA1, ICAM1, ICE2, ID1, IDO1, IDS, IER5, IFI16, IFI27, IFI30, IFI44, IFI6, IFIH1, IFIT2, IFIT3, IFIT5, IFITM1, IFITM2, IFRD1, IFT74, IFT80, IGF2BP2, IGF2BP3, IGFBP3, IGFBP4, IGFBP5, IGFBP7, IGSF6, IHH, IKBIP, IKZF1, IL10RA, IL17RB, IL17RD, IL1B, IL1R1, IL1R2, IL22RA1, IL6, IL6R, IL6ST, IL7R, ILDR1, ILF3, IMPA2, INHBA, INO80D, INPP4B, INPP5F, INSIG1, INTS6, IP6K2, IPO11, IPO4, IPO5, IQCE, IQGAP1, IQGAP3, IRAK1, IRAK2, IRF1, IRF2BP2, IRF6, IRF7, IRF9, IRS1, ISG15, ISLR, ISM1, ISX, ITCH, ITGA2, ITGAV, ITGB1, ITGB1BP1, ITGB2, ITGB5, ITGBL1, ITIH5, ITM2C, ITPR2, ITPR3, ITPRID2, ITPRIP, ITPRIPL2, IVNS1ABP, IYD, JAM3, JAZF1, JCHAIN, JPH1, JUN, JUP, KALRN, KANK1, KANSL1L, KATNAL1, KATNBL1, KCNE3, KCNJ2, KCNK1, KCNK5, KCNMA1, KCNMB4, KCTD12, KCTD14, KCTD15, KCTD3, KCTD6, KDELR3, KDM3B, KDM5D, KDSR, KIF11, KIF13B, KIF16B, KIF21A, KIF23, KIF2A, KIF4A, KIF9, KIN, KIRREL1, KIT, KLF5, KLHL24, KLHL5, KLHL6, KLK1, KLK10, KNTC1, KPNA1, KPNA2, KPNA4, KRCC1, KRT17, KRT20, KRT23, L3MBTL1, LACTB, LACTB2, LAMA3, LAMA4, LAMA5, LAMB1, LAMB3, LAMC2, LAMP2, LAPTM5, LARP1B, LARP4, LARP6, LATS2, LBH, LCP1, LCP2, LDB2, LDHB, LDLRAD3, LEF1, LEFTY1, LGALS1, LGALS3, LGALS4, LGMN, LILRB1, LIMA1, LIMCH1, LIN7C, LIPA, LLPH, LMAN1, LMBR1, LMCD1, LMNA, LMNB1, LMNB2, LMO4, LMO7, LNX1, LONRF1, LOX, LOXL1, LOXL2, LPAR6, LPCAT1, LPGAT1, LPIN1, LRATD1, LRATD2, LRCH1, LRIG1, LRP4, LRP8, LRRC15, LRRC19, LRRC75A, LRRC8C, LRRFIP1, LSP1, LTBP2, LTBP3, LTN1, LUM, LY6E, LY75, LYAR, LYPLA1, LYPLAL1, LYST, LYZ, LZTFL1, MACC1, MACF1, MAD2L1, MAF, MAFB, MALL, MALT1, MAN1A2, MAOA, MAP1B, MAP2K6, MAP3K20, MAP3K5, MAP3K8, MAP4K3, MAP4K4, MAP7D2, MAP9, MAPKAP1, MAPKAPK2, MAPRE1, MARCKSL1, MARK3, MARVELD3, MASTL, MATR3, MAVS, MAX, MBNL1, MCCC2, MCF2L, MCFD2, MCM2, MCM3, MCM4, MCM6, MCM8, MCMBP, MCUB, MDFIC, MDK, MDM2, ME1, ME2, MECOM, MED1, MEDAG, MEGF6, MEIS1, MEIS2, MELK, MEP1A, MET, MEX3D, MFAP4, MFAP5, MGLL, MGP, MIB1, MICB, MICU2, MIER3, MIMS1, MINK1, MIS18BP1, MITF, MLLT3, MMP1, MMP12, MMP14, MMP2, MMP3, MMP7, MN1, MOB3B, MOGAT3, MORC4, MOXD1, MPEG1, MPP7, MRPL13, MRPL23, MRPS23, MRPS26, MRPS28, MRPS30, MRPS9, MRS2, MSI2, MSN, MSR1, MSRB3, MT1E, MT1M, MT1X, MTARC2, MTDH, MTF2, MTFR1, MTHFD2L, MTMR11, MTMR2, MTR, MTURN, MUC12, MUC13, MUC2, MUC20, MUC4, MX1, MX2, MXD1, MXRA5, MYB, MYEF2, MYEOV, MYH10, MYH11, MYL6B, MYL9, MYO1A, MYO1D, MYO5A, MYO7B, MYOCD, MYOF, MYRF, MYRIP, MZT1, NAA15, NAA25, NAA50, NAAA, NAB1, NABP1, NACC2, NAMPT, NAP1L1, NAPEPLD, NBN, NCAPD2, NCAPD3, NCAPG, NCAPG2, NCF2, NCF4, NCK1, NCKAP1L, NCOA5, NCOA7, NCOR1, NDC1, NDN, NDRG2, NDRG3, NDUFAF4, NECTIN3, NEDD4L, NEK2, NEK3, NEK4, NEO1, NETO2, NEU1, NEURL1B, NEXN, NFIA, NFIB, NFIC, NFKBIA, NFKBIZ, NFYB, NGEF, NHLRC3, NHSL1, NIBAN1, NID2, NIFK, NIN, NIPAL2, NKD2, NKX2-3, NLRC3, NLRC5, NOL4L, NOLC1, NONO, NOSTRIN, NOX1, NPC1, NPC2, NPHP3, NPM3, NPNT, NPR3, NR1I2, NR2F2, NR3C1, NR3C2, NR4A1, NRARP, NRAS, NRP1, NRP2, NSD2, NSMCE4A, NT5E, NTAQ1, NTM, NTRK2, NUAK1, NUBPL, NUCB2, NUCKS1, NUDT15, NUDT21, NUDT3, NUDT4, NUDT7, NUP160, NUP210, NUP62, NUP62CL, NUP88, NUP98, NUSAP1, NXN, NXPE1, NXPE4, NXT1, OAS1, OAS2, OAS3, OGFOD3, OLFM4, OSBPL3, OSBPL8, OSER1, OSGEPL1, OSMR, OSTM1, OTUD6B, OTULINL, OVOL2, P4HA1, P4HB, PADI2, PAICS, PAK2, PALLD, PAM, PAN3, PANK1, PAPPA, PAPSS2, PAQR8, PARM1, PARP14, PARP9, PARPBP, PARVB, PATJ, PATL1, PAXIP1, PBLD, PBX1, PCBD1, PCCA, PCDH18, PCDHB14, PCK1, PCLO, PCNA, PCNX4, PCP4, PCSK9, PDCD2, PDCD4, PDE4D, PDE4DIP, PDE7A, PDGFA, PDGFC, PDGFRB, PDK1, PDK3, PDK4, PDLIM2, PDLIM3, PDLIM4, PDLIM5, PDPN, PDZD8, PDZRN3, PELO, PERP, PEX3, PFKFB2, PFKFB3, PFN2, PGGT1B, PGK1, PGM2, PHGDH, PHKB, PHLDA1, PHLDB2, PHOSPHO2, PHYH, PI15, PIAS3, PICALM, PIGK, PIGR, PIGW, PIGZ, PIK3AP1, PIK3C2A, PIK3CA, PILRB, PIP5K1B, PITPNC1, PIWIL4, PKIB, PLA1A, PLA2G10, PLAAT4, PLAGL1, PLAGL2, PLAU, PLAUR, PLBD1, PLCB4, PLCG2, PLEK2, PLEKHA6, PLEKHB1, PLEKHB2, PLEKHF2, PLEKHG1, PLEKHH1, PLEKHO1, PLEKHS1, PLK1, PLK2, PLK4, PLN, PLOD2, PLPP1, PLPP5, PLPP6, PLRG1, PLS1, PLS3, PLSCR1, PLTP, PLXNB1, PMP22, PNLIPRP2, PNMA2, POC1B, POF1B, POFUT1, POLE2, POLQ, POMP, PON2, POSTN, POU2AF1, PPARA, PPAT, PPIA, PPID, PPIF, PPIL1, PPP1R12A, PPP1R14C, PPP1R14D, PPP1R15A, PPP1R18, PPP1R2, PPP1R3D, PRAG1, PRAP1, PRC1, PRDM1, PRDX5, PRELP, PRICKLE1, PRKACB, PRKCA, PRKD3, PRKX, PRLR, PRMT3, PRMT5, PRNP, PROCR, PROM2, PROS1, PROSER1, PROX1, PRP4K, PRPF38B, PRPF39, PRPF4, PRPS2, PRR15, PRR5L, PRRG1, PRRX1, PRSS8, PRUNE2, PSAP, PSAT1, PSIP1, PSMD12, PSMF1, PSMG1, PTAFR, PTGER4, PTGES, PTGS2, PTMS, PTPN11, PTPN12, PTPRA, PTPRB, PTPRC, PTPRD, PTPRE, PTPRO, PTPRR, PTTG1, PUS1, PXYLP1, PYGB, PYGL, QKI, QPRT, RAB11A, RAB11FIP2, RAB11FIP4, RAB23, RAB25, RAB27B, RAB31, RAB8B, RABGAP1L, RABL6, RAC1, RAC2, RACGAP1, RAD21, RAI14, RALA, RALGAPA1, RALGAPA2, RALGAPB, RALY, RAMP1, RAN, RANBP9, RAP2C, RAPGEF5, RAPGEFL1, RARRES1, RASGRF2, RASSF4, RASSF8, RAVER2, RB1, RBBP4, RBCK1, RBM22, RBM25, RBM39, RBMS1, RBP1, RBPJ, RCAN1, RCAN2, RCBTB1, RCN3, RCOR1, RDH10, RDH11, RDX, RECQL, REPS2, RETNLB, RETREG1, RFC4, RFLNB, RFX7, RGMB, RGS1, RGS16, RGS5, RHBDL2, RHEB, RHOA, RHOF, RHOJ, RHOQ, RHOU, RIGI, RILPL2, RIMOC1, RIN2, RIOK3, RMND5A, RNASE1, RNASE4, RNF144B, RNF145, RNF146, RNF186, RNF19B, RNF213, RNF43, RNLS, ROBO1, ROMO1, RPA1, RPA3, RPAP3, RPL22L1, RPL39L, RPRD1A, RPS24, RPS27L, RPS4Y1, RPS6KA2, RPS6KA3, RPS6KC1, RRAGD, RRAS2, RRBP1, RRM1, RRM2, RRM2B, RSRP1, RTN1, RTN4, RUBCNL, RUNX1, RUNX2, RUNX3, RUVBL2, S100A11, S100A2, S100A4, S100A6, SAMD12, SAMD9, SAMD9L, SAMHD1, SAP30, SAR1A, SASH3, SATB1, SATB2, SBSPON, SCD, SCD5, SCG5, SCIN, SCNN1A, SCNN1B, SCPEP1, SCRN1, SCRN3, SDC2, SDC3, SDR16C5, SECTM1, SEH1L, SELENBP1, SEMA3C, SEMA5A, SEMA6A, SEMA6D, SEPTIN6, SERINC1, SERINC2, SERPINB1, SERPINB5, SERPINB9, SERPINE1, SERPINF1, SERPING1, SESN1, SETD6, SFN, SFR1, SFRP2, SFRP4, SGCB, SGK1, SGMS1, SGMS2, SGO2, SGPP1, SH2B3, SH3BGRL2, SH3BP5, SHH, SIGLEC1, SIGMAR1, SIK3, SIM2, SINHCAF, SKA2, SLA, SLAMF7, SLAMF8, SLBP, SLC11A1, SLC16A1, SLC16A9, SLC17A4, SLC19A2, SLC1A4, SLC20A1, SLC22A15, SLC22A5, SLC25A37, SLC26A2, SLC26A3, SLC2A1, SLC2A3, SLC30A1, SLC30A5, SLC35A3, SLC35B3, SLC35D3, SLC38A1, SLC39A6, SLC40A1, SLC43A3, SLC46A3, SLC4A11, SLC52A3, SLC66A3, SLC6A14, SLC7A11, SLC7A6, SLC7A8, SLC9D1, SLCO1B3, SLCO2B1, SLCO3A1, SLCO4A1, SLF1, SLFN11, SLIRP, SLIT2, SLIT3, SMAD4, SMAGP, SMAP2, SMARCA1, SMC1A, SMC2, SMC3, SMC4, SMCHD1, SMCO4, SMYD3, SNAI2, SNAP23, SNRPA1, SNRPB, SNRPF, SNTB2, SNX10, SNX5, SOAT1, SOCS3, SOCS5, SOD2, SORBS2, SORL1, SP1, SP100, SP110, SP140L, SPAG1, SPAG16, SPAG5, SPARC, SPATA2, SPATA20, SPIN1, SPIN4, SPINK1, SPINK4, SPIRE1, SPIRE2, SPOCK1, SPON1, SPOP, SPP1, SPRED1, SPSB1, SPTBN1, SPTLC2, SQSTM1, SRD5A1, SRD5A3, SRGAP2, SRGN, SRI, SRPX, SRRM2, SRSF6, SSBP2, SSPN, SSR1, SSR3, SSX2IP, ST3GAL1, ST6GAL1, ST6GALNAC1, ST7, STAT1, STAT3, STC1, STC2, STEAP1, STEAP3, STIL, STK17A, STK24, STK35, STK4, STMN3, STRN3, STS, STT3A, STX2, STXBP1, STXBP6, STYK1, SUCLA2, SULF1, SULF2, SULT1A1, SULT1B1, SULT2B1, SUPT16H, SUPT20H, SUPT7L, SWAP70, SYNCRIP, SYNPO2, SYTL2, TACC1, TAF1D, TAFA5, TAGLN, TAGLN2, TANC2, TANK, TAP1, TAP2, TBC1D9, TBL1X, TCEA3, TCEAL4, TCF4, TCIM, TCP1, TDP2, TENT2, TENT5C, TESC, TFAP2A, TFB2M, TFCP2L1, TFDP1, TFF3, TFRC, TGFB3, TGFBR1, TGFBR3, TGM2, TGOLN2, TGS1, THBD, THBS1, THBS2, THBS4, THEMIS2, THNSL2, TIA1, TIMP1, TIMP2, TIMP3, TINAG, TIPE1, TJP1, TJP3, TK1, TLCD3A, TLCD4, TLE1, TLN1, TM4SF1, TM6SF1, TM7SF3, TMC4, TMCC1, TMED2, TMED5, TMEM106B, TMEM106C, TMEM119, TMEM123, TMEM14B, TMEM176A, TMEM176B, TMEM230, TMEM37, TMEM41B, TMEM43, TMEM45A, TMEM47, TMEM54, TMEM64, TMEM68, TMEM69, TMEM97, TMF1, TMOD3, TMPO, TMPRSS2, TMPRSS3, TMT1A, TMX4, TNC, TNFAIP3, TNFAIP6, TNFAIP8, TNFRSF10B, TNFRSF11A, TNFSF10, TNFSF13B, TNIK, TNNC2, TNS1, TNS4, TOB1, TOP1, TOP2A, TP53I3, TP53INP2, TP53RK, TPBG, TPD52L1, TPM1, TPP1, TPSAB1, TPX2, TRAF5, TRAK2, TRAM1, TRAPPC11, TRIB2, TRIM22, TRIM29, TRIM31, TRIM33, TRIP13, TRIP6, TRMT6, TRNT1, TRPM6, TSHZ1, TSHZ3, TSLIG3B, TSN, TSPAN1, TSPAN12, TSPAN5, TSPAN6, TSPAN8, TTF2, TUBB2A, TUBB6, TUBE1, TUBG1, TUFT1, TWF1, TWIST1, TWSG1, TXLNG, TXN, TYMS, UBA6, UBE2E2, UBE2G1, UBE2Q2, UBE2Z, UBE3A, UBXN4, UCHL5, UEVLD, UGCG, UHRF1, UNC13B, UNC5B, UNK, UPF3B, UPP1, UQCC1, URI1, USH1C, USP1, USP32, USP38, UTP25, UTP4, UTRN, VAMP3, VANGL2, VAV3, VCAM1, VCAN, VDR, VEGFA, VEZT, VIL1, VILL, VIM, VIP, VIPR1, VPS13B, VPS37A, VSIG2, VSNL1, VWA5A, WASF1, WBP4, WDR19, WDR36, WDR4, WDR43, WDR47, WDR72, WDR90, WEE1, WFDC1, WFS1, WIPF1, WNK2, WNK4, WSB1, WT1, WWC3, WWTR1, XAF1, XK, XPNPEP2, YAE1, YAP1, YBX1, YIPF5, YME1L1, YTHDC2, YWHAE, ZBED4, ZBTB10, ZBTB20, ZBTB38, ZBTB4, ZC3H13, ZC3HAV1L, ZCCHC24, ZDHHC11, ZDHHC23, ZDHHC9, ZEB1, ZEB2, ZFAND1, ZFAND2A, ZFP36L1, ZFPM2, ZFR, ZHX1, ZIC2, ZKSCAN1, ZMAT3, ZMYM2, ZMYND8, ZNF207, ZNF226, ZNF232, ZNF267, ZNF318, ZNF493, ZNF518B, ZNF521, ZNF532, ZNF618, ZNF638, ZNF639, ZNF655, ZNF697, ZNF703, ZNF75A, ZNF814, ZNF827, ZNRF3, ZWINT
